Paper: PMC12459117
Gene lists read by software from the paper's tables and supplementary files (Rummagene). Names were converted to human gene symbols, whatever the organism studied; row order is not kept.

Column: Table_1.docx-0-AAS
Genes (65): ADCY5 ALDH5A1 ALG8 AP4E1 ARG1 ATAD3A ATP1A3 ATXN1 BCKDHB CASK CEP41 CLN6 COX20 CTC1 CYP7B1 DDHD1 DNAJC6 DRD2 EIF2B2 ENTPD1 ETHE1 FBXW7 FUS GBE1 GJD2 GPT2 HEXB HTRA2 INPP5F KCTD7 L2HGDH MAPT MKS1 MSTO1 MTRFR MVK NDUFS7 NOP56 NUBPL PANK2 PDGFB PEX6 PLD3 POLG PRKN PSEN2 RAB3GAP1 RIC3 RTN2 SCTR SLC16A2 SLC25A15 SLC9A6 SPAST ST8SIA2 SYNE1 TCTN2 THAP1 TMEM67 TRPM7 TUBB4A VARS2 VRK1 WFS1 ZNF592

Column: Table_1.docx-0-AAS_1
Genes (63): ADCY5 ALDH5A1 ALG8 AP4E1 ARG1 ATAD3A ATP1A3 ATXN1 BCKDHB CASK CEP41 CLN6 COX20 CTC1 CYP7B1 DDHD1 DNAJC6 DRD3 EIF2B3 EPM2A EXOSC3 FGF14 FUZ GCDH GLB1 GRID2 HIBCH IBA57 ITPR1 KIF1A LINGO1 MLC1 MTFMT MTRFR NAGS NDUFS8 NOS3 NUCKS1 PARK7 PDGFRB PEX7 PLEKHG4 POLR1C PRKRA PTRH2 RAB3GAP2 RNASEH2B RTN4IP1 SDHA SLC17A5 SLC25A46 SNCA SPG11 STK39 SYNJ1 TCTN3 TIMM8A TOR1A TSEN2 TWNK VCP VWA3B WWOX

Column: Table_1.docx-0-AARS2
Genes (63): ADGRG1 ALG1 ALG9 AP4M1 ARL13B ATCAY ATP2B3 ATXN10 BCKDK C19orf12 CAV1 CHCHD10 CLP1 CP CTDP1 DAGLA DDHD2 DNM2 DRD3 EIF2B3 EPM2A EXOSC3 FGF14 FUZ GCDH GLB1 GRID2 HIBCH IBA57 ITPR1 KIF1A LINGO1 MLC1 MTFMT NAGS NDUFS8 NOS3 NUCKS1 PARK7 PDGFRB PEX7 PLEKHG4 POLR1C PRKRA PTRH2 RAB3GAP2 RNASEH2B RTN4IP1 SDHA SLC17A5 SLC25A46 SNCA SPG11 STK39 SYNJ1 TCTN3 TIMM8A TOR1A TSEN2 TWNK VCP VWA3B WWOX

Column: Table_1.docx-0-AARS2_1
Genes (64): ADGRG1 ALG1 ALG9 AP4M1 ARL13B ATCAY ATP2B3 ATXN10 BCKDK C19orf12 CAV1 CHCHD10 CLP1 CP CTDP1 DAGLA DDHD2 DNM2 DRD5 EIF2B4 ERCC4 EXOSC8 FLRT1 FXN GCH1 GLRX5 GRM1 HLCS IDS KCNA1 KIF1C LMNB1 MARS2 MMACHC MTHFR NARS2 NEU1 NOTCH3 OFD1 PAX6 PDHX PGAP1 PLP1 POLR3A PRNP PTRHD1 RARS2 RNF168 RUBCN SEPSECS SLC19A3 SLC2A1 SNCAIP SPG21 STT3A SYT14 TDP1 TMEM138 TOR1B TSEN34 UBE3A VLDLR WASF3 XK

Column: Table_1.docx-0-ABCB7
Genes (64): ADH1C ALG11 ALS2 AP4S1 ARL6IP1 ATG5 ATP2B4 ATXN2 BCS1L C9orf72 CBS CHCHD2 COASY CPLANE1 CTSA DARS1 DDOST DNMT1 DRD5 EIF2B4 ERCC4 EXOSC8 FLRT1 FXN GCH1 GLRX5 GRM1 HLCS IDS KCNA1 KIF1C LMNB1 MARS2 MMACHC MTHFR NARS2 NEU1 NOTCH3 OFD1 PAX6 PDHX PGAP1 PLP1 POLR3A PRNP PTRHD1 RARS2 RNF168 RUBCN SEPSECS SLC19A3 SLC2A1 SNCAIP SPG21 STT3A SYT14 TDP1 TMEM138 TOR1B TSEN34 UBE3A VLDLR WASF3 XK

Column: Table_1.docx-0-ABCD1
Genes (64): AFG3L2 ALG12 AMACR AP5Z1 ARSA ATL1 ATP6AP2 ATXN3 BEAN1 CA8 CC2D2A CHMP1A COL18A1 CPS1 CTSF DARS2 DDRGK1 DOLK DRD5 EIF2B4 ERCC4 EXOSC8 FLRT1 FXN GCH1 GLRX5 GRM1 HLCS IDS KCNA1 KIF1C LMNB1 MARS2 MMACHC MTHFR NARS2 NEU1 NOTCH3 OFD1 PAX6 PDHX PGAP1 PLP1 POLR3A PRNP PTRHD1 RARS2 RNF168 RUBCN SEPSECS SLC19A3 SLC2A1 SNCAIP SPG21 STT3A SYT14 TDP1 TMEM138 TOR1B TSEN34 UBE3A VLDLR WASF3 XK

Column: Table_1.docx-0-ABCD1_1
Genes (64): AFG3L2 ALG12 AMACR AP5Z1 ARSA ATL1 ATP6AP2 ATXN3 BEAN1 CA8 CC2D2A CHMP1A COL18A1 CPS1 CTSF DARS2 DDRGK1 DOLK DSTYK EIF2B5 ERCC6 FA2H FLVCR1 GAD1 GCLC GLUD2 GRN HMOX1 IDUA KCNA2 KIF5A LRPPRC MC1R MMADHC MTPAP NDUFA10 NFU1 NPC1 OPA1 PC PDX1 PGM1 PMM2 POLR3B PRPS1 PTS REEP1 RNF170 SACS SERAC1 SLC1A2 SLC30A10 SNCB SPG7 STT3B TAF1 TECPR2 TMEM216 TPP1 TSEN54 UCHL1 VPS13A WASHC5 XRCC4

Column: Table_1.docx-0-ABHD12
Genes (64): AHI1 ALG13 AMPD2 APOB ARSI ATM ATP7A ATXN7 BICD2 CACNA1A CCDC62 CHMP2B COQ2 CPT1C CUL4B DBT DKC1 DPAGT1 DSTYK EIF2B5 ERCC6 FA2H FLVCR1 GAD1 GCLC GLUD2 GRN HMOX1 IDUA KCNA2 KIF5A LRPPRC MC1R MMADHC MTPAP NDUFA10 NFU1 NPC1 OPA1 PC PDX1 PGM1 PMM2 POLR3B PRPS1 PTS REEP1 RNF170 SACS SERAC1 SLC1A2 SLC30A10 SNCB SPG7 STT3B TAF1 TECPR2 TMEM216 TPP1 TSEN54 UCHL1 VPS13A WASHC5 XRCC4

Column: Table_1.docx-0-ABHD12_1
Genes (63): AHI1 ALG13 AMPD2 APOB ARSI ATM ATP7A ATXN7 BICD2 CACNA1A CCDC62 CHMP2B COQ2 CPT1C CUL4B DBT DKC1 DPAGT1 DYNC1H1 EIF4G1 ERCC8 FARS2 FMR1 GALC GFAP GM2A HAPLN4 HS1BP3 IFIH1 KCNC3 KIF7 LRRK2 MCCC1 MPDU1 MTR NDUFAF2 NGLY1 NPC2 OPA3 PCCA PDYN PHYH PMPCA PPP2R2B PRRT2 QDPR REEP2 RNF216 SARS2 SETX SLC1A3 SLC33A1 SPR STUB1 TARDBP TENM4 TMEM230 TRAPPC11 TTBK2 USP46 VPS13C WDR45 ZFR

Column: Table_1.docx-0-ACACA
Genes (63): AIFM1 ALG2 ANO10 APOE ARX ATN1 ATP7B AUH BSCL2 CACNB4 CCDC88C CIZ1 COQ8A CSF1R CWF19L1 DCAF17 DLD DPM1 DYNC1H1 EIF4G1 ERCC8 FARS2 FMR1 GALC GFAP GM2A HAPLN4 HS1BP3 IFIH1 KCNC3 KIF7 LRRK2 MCCC1 MPDU1 MTR NDUFAF2 NGLY1 NPC2 OPA3 PCCA PDYN PHYH PMPCA PPP2R2B PRRT2 QDPR REEP2 RNF216 SARS2 SETX SLC1A3 SLC33A1 SPR STUB1 TARDBP TENM4 TMEM230 TRAPPC11 TTBK2 USP46 VPS13C WDR45 ZFR

Column: Table_1.docx-0-ACACA_1
Genes (64): AIFM1 ALG2 ANO10 APOE ARX ATN1 ATP7B AUH BSCL2 CACNB4 CCDC88C CIZ1 COQ8A CSF1R CWF19L1 DCAF17 DLD DPM1 ECM1 ELOVL4 ERLIN1 FAT2 FOLR1 GAN GIGYF2 GNAL HEPACAM HSD17B4 IFRD1 KCND3 KLC2 LYST MECP2 MPI MTRR NDUFAF6 NHLRC1 NPHP1 OPHN1 PCCB PEX10 PIK3R5 PNP PRF1 PRX RAB18 RELN ROGDI SCARB2 SGCE SLC20A2 SLC52A2 SNX14 SPTBN2 STX1B TBC1D20 TFG TMEM231 TRMT5 TTC19 USP8 VPS35 WDR48 ZFYVE26

Column: Table_1.docx-0-ACO2
Genes (64): ALDH18A1 ALG3 ANO3 APP ASL ATP13A2 ATP8A2 B4GALNT1 BST1 CAMTA1 CCT5 CLCN2 COX10 CSPP1 CYP27A1 DCTN1 DNAJC13 DPM2 ECM1 ELOVL4 ERLIN1 FAT2 FOLR1 GAN GIGYF2 GNAL HEPACAM HSD17B4 IFRD1 KCND3 KLC2 LYST MECP2 MPI MTRR NDUFAF6 NHLRC1 NPHP1 OPHN1 PCCB PEX10 PIK3R5 PNP PRF1 PRX RAB18 RELN ROGDI SCARB2 SGCE SLC20A2 SLC52A2 SNX14 SPTBN2 STX1B TBC1D20 TFG TMEM231 TRMT5 TTC19 USP8 VPS35 WDR48 ZFYVE26

Column: Table_1.docx-0-ACO2_1
Genes (64): ALDH18A1 ALG3 ANO3 APP ASL ATP13A2 ATP8A2 B4GALNT1 BST1 CAMTA1 CCT5 CLCN2 COX10 CSPP1 CYP27A1 DCTN1 DNAJC13 DPM2 EEF2 ELOVL5 ERLIN2 FBXO47 FOXRED1 GBA1 GJA1 GOSR2 HEPH HSPD1 IL1B KCNJ10 KLC4 MAG MFSD8 MPV17 MTTP NDUFS3 NIPA1 NR4A2 OTC PCLO PEX16 PINK1 PNPLA6 PRICKLE1 PSAP RAB29 RETREG1 RPGRIP1L SCN1A SIL1 SLC25A1 SLC6A19 SORT1 SQSTM1 SUOX TBP TGM6 TMEM237 TRNT1 TTPA UVSSA VPS37A WDR73 ZFYVE27

Column: Table_1.docx-0-ADAR
Genes (64): ALDH3A2 ALG6 AP4B1 APTX ASS1 ATP1A2 ATRX BCKDHA BTD CAPN1 CEP290 CLN5 COX15 CSTB CYP2U1 DDC DNAJC19 DPM3 EEF2 ELOVL5 ERLIN2 FBXO47 FOXRED1 GBA1 GJA1 GOSR2 HEPH HSPD1 IL1B KCNJ10 KLC4 MAG MFSD8 MPV17 MTTP NDUFS3 NIPA1 NR4A2 OTC PCLO PEX16 PINK1 PNPLA6 PRICKLE1 PSAP RAB29 RETREG1 RPGRIP1L SCN1A SIL1 SLC25A1 SLC6A19 SORT1 SQSTM1 SUOX TBP TGM6 TMEM237 TRNT1 TTPA UVSSA VPS37A WDR73 ZFYVE27

Column: Table_1.docx-0-ADAR_1
Genes (63): ALDH3A2 ALG6 AP4B1 APTX ASS1 ATP1A2 ATRX BCKDHA BTD CAPN1 CEP290 CLN5 COX15 CSTB CYP2U1 DDC DNAJC19 DPM3 EIF2B1 ELOVL7 ETFDH FBXO7 FTL GBA2 GJC2 GPNMB HEXA HTRA1 INPP5E KCNS2 L1CAM MAN2B1 MMUT MRE11 NDUFS4 NKX2-1 NT5C2 PACRG PDE6D PEX2 PLA2G6 PODXL PRKCG PSEN1 RAB39B RFT1 RRM2B SCN8A SIPA1L2 SLC25A13 SLC6A3 SPART SRD5A3 SURF1 TCTN1 TH TMEM240 TRPC3 TUBB2A VAMP1 VPS53 WDR81 ZNF423
